Paper: PMC7119296
Source: Rummagene, which extracts columns of genes from supplementary tables. Genes are given as human symbols even where the study used another organism, and not in the table's order.

Column: 12920_2020_Article_685.nxml--Gene
Caption: human exomes [26]. Previous research indicates that the genome-wide significance threshold is 2.74 × **1**  Genes with recurrent synonymous mutations potentially affecting regulatory elementsDNAH5ADCY8GRIN2ASLC9A2CASRKSR2MYH1TECTASLC8A3RIMS2XKR6SCN10A
Genes (12): ADCY8 CASR DNAH5 GRIN2A KSR2 MYH1 RIMS2 SCN10A SLC8A3 SLC9A2 TECTA XKR6
